Paper: PMC4570141
Gene lists read by software from the paper's tables and supplementary files (Rummagene). Names were converted to human gene symbols, whatever the organism studied; row order is not kept.

Column: koni-04-08-1026530.nxml--GENE_ID
Caption: genes involved in different pathways of cancer immune escape (Immune Escape Gene Set, IEGS) (**Table 1**)  List of 54 genes of IEGSARG1BTLACCL2CCL22CD163CD80CD86COL17A1CSF1CTLA4ENTPD1FOXP3GDF15HAVCR2HGFICOSIDO1IDO2IL10IL13IL23IL4IL6IL6STJAK2KIR2DL1KIR2DL2KIR2DL3LAG3LAIR1LGALS1LGALS3MCL1MRC1MSR1MYCNT5EPDCD1CD274PDCD1LG2PIM1PTGS1PTGS2PVRSOCS3STAT3STAT5TGFB1TIGITTIMP1TNFRSF14VEGFAC10ORF54VTCN1
Genes (51): IL6ST ICOS MYC LAG3 IL10 FOXP3 CD80 SOCS3 PIM1 CTLA4 CCL22 CCL2 BTLA VTCN1 MSR1 ENTPD1 MCL1 STAT3 TGFB1 IL4 PDCD1 HGF IDO1 CSF1 GDF15 KIR2DL1 KIR2DL2 KIR2DL3 TIGIT IL13 IDO2 PDCD1LG2 VEGFA TNFRSF14 ARG1 CD163 CD274 MRC1 PTGS1 COL17A1 PTGS2 HAVCR2 IL6 LAIR1 CD86 TIMP1 JAK2 LGALS3 NT5E PVR LGALS1
